Source: Rummagene, which extracts columns of genes from supplementary tables. Genes are given as human symbols even where the study used another organism, and not in the table's order.

Genes (7): SELENOI, SELENOW, GPX4, TXNRD1, TXNRD2, SELENOP, GPX1
Column: nanomaterials-14-00160.nxml-Table_1-Unnamed_0

Genes (7): SELENOT, SELENOF, SELENOM, DIO2, SELENOK, SELENOS, SELENON
Column: nanomaterials-14-00160.nxml-Table_2-Unnamed_0

Paper: PMC10818530
